Paper: PMC8773967
Source: Rummagene, which extracts columns of genes from supplementary tables. Genes are given as human symbols even where the study used another organism, and not in the table's order.

Column: fcell-09-774625.nxml--Gene
Caption: ∗ ASNS + (−0.0463523973265746) ∗ GPT2 + (−0.0709927054603633) ∗ NFE2L2 + (0.144137051044523) ∗ RRM2. (**Table 4**)  Univariate and multivariate Cox regression analysis to developing ferroptosis based prognostic signature for prostate cancer using training cohortHRASNSGPT2NFE2L2RRM2TP63CAV1SAT1ZEB1
Genes (40): GPX2, SLC7A5, FTL, PSAT1, SLC40A1, NNMT, ALB, DDIT4, CAV1, IL33, RPL8, TRIB3, EPAS1, GPT2, ANO6, ACSL4, HSPB1, TP63, HSD17B11, DUSP1, TXNIP, ASNS, DUOX1, CDO1, RRM2, STEAP3, ACSF2, NFE2L2, ZEB1, ACSL3, PTGS2, FADS2, DUOX2, CAPG, GDF15, ALOX15, CDKN1A, TSC22D3, SAT1, ATF3

Column: fcell-09-774625.nxml--Id
Genes (9): HR, TP63, RRM2, ZEB1, NFE2L2, CAV1, GPT2, ASNS, SAT1
